Paper: PMC5470095
Source: Rummagene, which extracts columns of genes from supplementary tables. Genes are given as human symbols even where the study used another organism, and not in the table's order.

Column: mmc3.xls-Sheet0-Unnamed_12
Caption: of their targets in a tumor anatomic site-dependent manner (Figure 2B [left panels] and **Table S2**)  Table S2. List of MicroRNA/mRNA Targets with Positive Correlation in Nodular and Invasive GSCs
Genes (435): ABCB7 ACSL4 ADAMTS6 ADGRE1 ADORA2B ADRB2 AGPS AHNAK AHNAK2 AIFM2 AJAP1 AJUBA AKAP12 ALDH1A3 AMIGO2 AMN1 AMOTL2 ANPEP ANXA11 AP1M2 ARHGAP18 ARHGAP29 ASB1 ASPHD1 ASXL1 ATP11B ATP6V1C1 AURKB BAG2 BAIAP2L1 BDNF BLZF1 BNC1 BPNT2 BTNL9 C1orf115 C21orf91 C2CD2 C4orf46 CACNG6 CARD10 CASP8 CAST CAV2 CCDC146 CCDC9B CCN2 CCND1 CCNE1 CD109 CD2AP CD40 CD47 CD68 CDCP1 CDK2AP2 CEP70 CEP76 CFAP251 CFD CHCHD7 CHORDC1 CLEC2B COL12A1 COL4A6 COXFA4L3 CPED1 CPPED1 CPT1A CREG1 CSAG1 CSNK1D CTBS CTC1 CTHRC1 CTSL CXCL2 CXCL5 CXCL8 CYP1B1 DARS2 DCAF6 DHRS2 DMKN DNAJC18 DOCK5 DRC9 DSE DSP DUSP1 DUSP23 DUSP5 DYNC2H1 ECHDC3 EEF1AKMT2 EFEMP1 EFHC1 EFHD2 EFNA5 EIF4E3 EIF5A2 ELAPOR2 ELF4 ELK3 ELL2 ELOVL4 EMB ENPEP EOGT ERO1A ERO1B ERRFI1 ESYT2 EXT1 F11R F8 FAIM FAM167A FAM241A FAM43A FAM50B FAM91A1 FAS FAT4 FBN2 FBXO25 FBXO28 FBXO32 FGF2 FGF5 FHL2 FLI1 FOSL1 FOXA1 FOXC1 FOXL2 FOXL2NB FUCA2 FUT4 FXYD5 FZD6 G0S2 GALNT14 GATA6 GBP3 GCH1 GCLC GCLM GFPT2 GHR GINS4 GLRX GNAL GNPDA2 GPR160 GPRC5A GRK3 GUCY1B1 GYPC HHEX HIVEP2 HLA-C HMGA1 HMGA2 HNF4G HPCAL1 HPSE HSD17B1 HTATIP2 HYLS1 ICAM1 IER3 IGF2BP1 IL1A IL1R1 IL31RA IL4R IL7 IRX2 ISOC1 ITGA2 JAKMIP1 KATNAL1 KCNG3 KCTD8 KDELR3 KLF11 KLF2 KLF4 LACC1 LAMP3 LARP6 LDOC1 LGALS8 LIF LOXL1 LRRC1 LRRC2 LRRC3 LRRC8C LRRFIP1 LSM11 LTBP2 MAGEB2 MAN1A1 MAP3K5 MAP7D3 MAPK9 MCFD2 MCOLN2 MCOLN3 MDFIC ME1 MECOM MEF2D MET MICA MICB MIMS1 MIPOL1 MLLT3 MLPH MME MOXD1 MPP7 MPZL1 MRE11 MRPL15 MRPL43 MRPS10 MSMP MSRB3 MTAP MTFR1 MTMR6 MYADM MYBL1 MYEOV MYLK MYO1C MYO6 MYOF MYPN NABP1 NAPG NAV3 NBN NCEH1 NIBAN1 NINL NIPA1 NIPAL2 NME7 NPTX1 NRIP3 NT5DC1 NTSR1 NUDT19 NUDT8 ODF2L OPTN OSBPL10 OTUD1 P2RY8 P3H2 PAGR1 PAK1 PAPSS2 PAWR PCBD2 PCLO PDLIM1 PERP PHACTR2 PIGB PLAAT3 PLAG1 PLAGL1 PLAUR PLEKHA5 PLEKHG4 PLP2 PLS1 PMAIP1 POLR3H POP1 POP4 POPDC3 PPARG PRDM8 PRELID2 PRIM2 PRKAG2 PROCR PRR16 PRSS12 PTEN PTER PTPN2 PTPN3 PXMP4 RAB27A RAB3B RAB3IP RABGAP1L RAD50 RALGPS2 RAP1GAP2 RASGEF1A RBCK1 RBM11 RBM24 RBP7 RCCD1 REEP5 RERG RESF1 RGS20 RHOF RIN2 RMDN1 RNASEH1 RNF149 RNF6 RNLS RNMT RPP25 RRAS2 RSPH9 RUNDC3B RUNX3 SAGE1 SAMD12 SDC4 SEC24A SEH1L SEMA3C SERPINB1 SERPINB8 SERPINB9 SERPINE1 SGMS2 SH3BGRL2 SHC1 SHISA2 SLC35E4 SLC35F3 SLC39A8 SLC46A3 SLC6A15 SLC7A1 SLC8A1 SLCO1B3 SLFN5 SMURF2 SNCA SNX16 SOAT1 SP100 SPCS3 SRD5A3 SRGN SSR3 STAMBPL1 STARD4 STAT6 STEAP2 STK26 STK3 STX3 SUSD5 SVIP SYNM SYT1 TACSTD2 TAP2 TASOR TBC1D8B TBX18 TENT5B TES TEX15 TFAP2C TFPI TFPI2 TGFBR2 TGM2 THBD TIFA TLCD4 TLCD5 TM4SF1 TMBIM1 TMCC3 TMEM144 TMEM156 TMEM200B TMEM65 TMEM68 TNFRSF10D TNFSF9 TOM1L1 TOR4A TPBG TPD52 TPM2 TRDN TREM1 TRHDE TRIM58 TRIM59 TRIM6 TRIM7 TSHZ3 TTC39B TUSC3 TWIST1 TYW2 UAP1 UBR2 ULBP1 UTRN VANGL1 VEGFC VNN1 WAPL WNT5B WT1 XDH YARS2 ZBTB38 ZDHHC11 ZFAND1 ZNF695 ZYG11A

Column: mmc2.xls-Sheet0-2000-2014_Ingenuity_Systems_Inc_All_rights_reserved
Caption: genes deregulated in these two subpopulations showed proliferative and migratory modes of the transcriptome (**Table S1**)  Table S1. Curated List of Genes from Relevant Biological Classes
Genes (291): AARS1 ACP1 ACTN4 ADAM15 ADAM9 ADAMTS2 ADAR ADGRG1 AEBP1 AGRN AHNAK AIMP1 ANGPTL1 ANPEP ANXA1 ANXA11 ANXA6 APP ARF1 ASAH1 ATIC B2M BLK BMP1 BSG C1QBP C3 CALR CAMK2A CAMK2D CAPN1 CAPZA1 CCDC88A CCN1 CCN2 CD276 CD2AP CD58 CD59 CD63 CD81 CD82 CD9 CDCP1 CDH2 CDK14 CDK2 CDK20 CDK3 CDK4 CDK5 CDK6 CDK9 CILK1 CIRBP CLIC1 CLU COL18A1 COL4A1 COL4A2 CRYAB CSNK2A2 CSPG4 CTNNB1 CTNND1 CTSB CTSD DBI DCHS1 DCTN2 DDAH1 DDX17 DECR1 DES DNAJB6 DNM2 EDF1 EEF1D EEF1E1 EFNB1 EGFR EHD4 EIF3E EIF3H EIF4G1 EPHA5 ERBB2 ERBB4 F11R FABP5 FAH FAS FASN FBN1 FGFR1 FGFR2 FGFR3 FGFR4 FIGNL1 FKBP1A FLNA FN1 FNBP1L FOXC2 FSCN1 FTH1 FUS FZD7 G3BP1 GAP43 GFAP GLI3 GNAI1 GOLGA2 GOLM1 GPC1 GRB2 GRN GSTP1 HCK HGS HINT1 HLA-DQB1 HLA-DRB1 HLA-E HNRNPA1 HNRNPC HSPD1 HSPG2 HTRA1 ID1 IGF2BP3 IGF2R IGFBP2 IGFBP3 IMPDH2 IQUB ITGA2 ITGA3 ITGA6 ITGA7 ITGB1 ITGB5 JUP KHDRBS1 LAMA1 LAMA5 LAMB1 LAMC1 LCK LDHA LGALS1 LMNB2 LRP1 LRPAP1 LTBP4 LTF LYN MBNL1 MCM5 MCM7 MDK MFGE8 MVP MYH6 MYL9 MYOF NAA10 NACA NCAM1 NCSTN NDRG1 NES NGFR NID2 NME1 NME2 NOTCH1 NPM1 NRP1 NT5E NUCB2 NUDC PARK7 PCNA PEBP1 PFN1 PFN2 PGAM2 PHLDA1 PIN1 PLAT PLAU PLAUR PLCE1 PLXNB2 PPIA PPP1R9B PRDX2 PRDX3 PRKCSH PRKDC PRNP PROCR PRRC2C PSAP PTGES3 PTP4A2 PTPN14 PTPRF PXDN RAC2 RAC3 RALA RANBP1 RBM3 RLIM RPL29 RSU1 S100A10 S100A11 S100A6 S100A7 S100B SCG2 SDC1 SDC2 SDC4 SEMA6B SERPINC1 SERPINH1 SFN SFPQ SFRP2 SH3GL1 SH3GL2 SH3GL3 SH3KBP1 SLC25A5 SLC29A1 SLC2A1 SLC3A2 SLC7A5 SLIT2 SPARC SPP1 SQSTM1 SRGN SSBP1 STAM STAMBP STAU1 STEAP3 STMN1 STRAP STUB1 SURF4 TACSTD2 TAGLN2 TF TFG TFPI TGM2 THY1 TIMP1 TIMP2 TLN2 TMSB10 TNC TNFAIP6 TNFRSF12A TNFRSF6B TOM1L1 TPT1 TRA2A TRIM28 TRRAP TXN TXNDC5 UBR5 UCHL1 ULBP1 ULBP2 VCL VPS28 WASL XRCC5 XRCC6 YBX3 YTHDF2 ZYX

Column: mmc2.xls-Sheet0-Unnamed_1
Caption: genes deregulated in these two subpopulations showed proliferative and migratory modes of the transcriptome (**Table S1**)  Table S1. Curated List of Genes from Relevant Biological Classes
Genes (290): AARS1 ACP1 ACTN4 ADAM15 ADAM9 ADAMTS2 ADAR ADGRG1 AEBP1 AGRN AHNAK AIMP1 ANGPTL1 ANPEP ANXA1 ANXA11 ANXA6 APP ARF1 ASAH1 ATIC B2M BLK BMP1 BSG C1QBP C3 CALR CAMK2A CAMK2D CAPN1 CAPZA1 CCDC88A CCN1 CCN2 CD276 CD2AP CD58 CD59 CD63 CD81 CD82 CD9 CDCP1 CDH2 CDK1 CDK14 CDK2 CDK20 CDK3 CDK4 CDK5 CDK6 CDK9 CILK1 CIRBP CLIC1 CLU COL18A1 COL4A1 COL4A2 CRYAB CSNK2A2 CSPG4 CTNNB1 CTNND1 CTSB CTSD DBI DCHS1 DCTN2 DDAH1 DDX17 DECR1 DES DNAJB6 DNM2 EDF1 EEF1D EEF1E1 EFNB1 EGFR EHD4 EIF3E EIF3H EIF4G1 EPHA5 ERBB2 ERBB4 F11R FABP5 FAH FAS FASN FBN1 FGFR1 FGFR2 FGFR3 FGFR4 FIGNL1 FKBP1A FLNA FN1 FNBP1L FOXC2 FSCN1 FTH1 FUS FZD7 G3BP1 GAP43 GFAP GLI3 GNAI1 GOLGA2 GOLM1 GPC1 GRB2 GRN GSTP1 HCK HGS HINT1 HLA-DQB1 HLA-DRB1 HLA-E HNRNPA1 HNRNPC HSPD1 HSPG2 HTRA1 IGF2BP3 IGF2R IGFBP2 IGFBP3 IMPDH2 IQUB ITGA2 ITGA3 ITGA6 ITGA7 ITGB1 ITGB5 JUP KHDRBS1 LAMA1 LAMA5 LAMB1 LAMC1 LCK LDHA LGALS1 LMNB2 LRP1 LRPAP1 LTBP4 LTF LYN MBNL1 MCM5 MCM7 MDK MFGE8 MVP MYH6 MYL9 MYOF NAA10 NACA NCAM1 NCSTN NDRG1 NES NGFR NID2 NME1 NME2 NOTCH1 NPM1 NRP1 NT5E NUCB2 NUDC PARK7 PCNA PEBP1 PFN1 PFN2 PGAM2 PHLDA1 PIN1 PLAT PLAU PLAUR PLCE1 PLXNB2 PPIA PPP1R9B PRDX2 PRDX3 PRKCSH PRKDC PRNP PROCR PRRC2C PSAP PTGES3 PTP4A2 PTPN14 PTPRF PXDN RAC2 RAC3 RALA RANBP1 RBM3 RLIM RPL29 RSU1 S100A10 S100A11 S100A6 S100A7 S100B SCG2 SDC1 SDC2 SDC4 SEMA6B SERPINC1 SERPINH1 SFN SFPQ SFRP2 SH3GL1 SH3GL2 SH3GL3 SH3KBP1 SLC25A5 SLC29A1 SLC2A1 SLC3A2 SLC7A5 SLIT2 SPARC SPP1 SQSTM1 SRGN SSBP1 STAM STAMBP STAU1 STEAP3 STMN1 STRAP STUB1 SURF4 TACSTD2 TAGLN2 TF TFG TFPI TGM2 THY1 TIMP1 TIMP2 TLN2 TNC TNFAIP6 TNFRSF12A TNFRSF6B TOM1L1 TPT1 TRA2A TRIM28 TRRAP TXN TXNDC5 UBR5 UCHL1 ULBP1 ULBP2 VCL VPS28 WASL XRCC5 XRCC6 YBX3 YTHDF2 ZYX

Column: mmc2.xls-Sheet0-2000-2014_QIAGEN_All_rights_reserved
Caption: genes deregulated in these two subpopulations showed proliferative and migratory modes of the transcriptome (**Table S1**)  Table S1. Curated List of Genes from Relevant Biological Classes
Genes (191): ACP1 ACTN4 ADAM15 ADAM9 ADGRG1 AIMP1 ANGPTL1 ANGPTL2 ANPEP ANXA1 ANXA5 APLP2 APP ARF1 BSG C1QBP C3 CALR CAMK2D CAPN1 CCDC88A CCN1 CCN2 CCNT1 CD276 CD58 CD59 CD63 CD81 CD82 CD9 CDCP1 CDH2 CDK14 CDK4 CDK5 CDK6 CLU COL18A1 COL4A1 COL4A2 CRYAB CSNK2A2 CSPG4 CTNNB1 CTNND1 CTSB DAG1 DCTN2 DNAJB6 DNM2 EFNB1 EGFL7 EGFR ERBB2 ERBB4 F11R FAS FASN FBN1 FERMT2 FGFR1 FGFR2 FGFR4 FGR FLNA FN1 FNBP1L FOXC2 FSCN1 FTH1 GBA1 GFAP GLI3 GLIPR2 GNAI1 GNG12 GOLGA2 GPC1 GPM6A GRB2 GRN HARS1 HCK HLA-G HSPB1 HSPD1 HTRA1 ID1 IGF2R IGFBP2 IGFBP3 IGSF8 IQUB ITGA2 ITGA3 ITGA6 ITGB1 ITGB5 JAM2 JUP KHDRBS1 LAMA1 LAMA5 LAMB1 LAMC1 LCK LDLR LGALS1 LMNB2 LRP1 LRPAP1 LTF LYN MAK MATN2 MCM7 MDK MELTF MME MMP28 MRC2 MYO5B NCAM1 NDRG1 NES NGFR NME1 NME2 NOTCH1 NPM1 NRP1 NT5E NUCB2 PACSIN2 PARK7 PDE4DIP PEBP1 PFN1 PLAT PLAU PLAUR PLXNB2 PPIA PRNP PROCR PTP4A2 PTPN14 PTPRF PVR RAC2 RALA RTN4 S100A10 S100A11 S100A7 S100B SCG2 SDC1 SDC2 SDC4 SERPINC1 SFN SFRP2 SH3KBP1 SLC2A1 SLC3A2 SLIT1 SLIT2 SPARC SPP1 SQSTM1 STMN1 TACSTD2 TAGLN2 TFPI TGM2 THY1 TIMP1 TIMP2 TMSB10 TNC TNFRSF12A TNFRSF6B TPT1 TRIP10 TXN VCL VPS28 WASL ZYX

Column: mmc2.xls-Sheet0-Unnamed_7
Caption: genes deregulated in these two subpopulations showed proliferative and migratory modes of the transcriptome (**Table S1**)  Table S1. Curated List of Genes from Relevant Biological Classes
Genes (190): ACP1 ACTN4 ADAM15 ADAM9 ADGRG1 AIMP1 ANGPTL1 ANGPTL2 ANPEP ANXA1 ANXA5 APLP2 APP ARF1 BSG C1QBP C3 CALR CAMK2D CAPN1 CCDC88A CCN1 CCN2 CCNT1 CD276 CD58 CD59 CD63 CD81 CD82 CD9 CDCP1 CDH2 CDK1 CDK14 CDK4 CDK5 CDK6 CLU COL18A1 COL4A1 COL4A2 CRYAB CSNK2A2 CSPG4 CTNNB1 CTNND1 CTSB DAG1 DCTN2 DNAJB6 DNM2 EFNB1 EGFL7 EGFR ERBB2 ERBB4 F11R FAS FASN FBN1 FERMT2 FGFR1 FGFR2 FGFR4 FGR FLNA FN1 FNBP1L FOXC2 FSCN1 FTH1 GBA1 GFAP GLI3 GLIPR2 GNAI1 GNG12 GOLGA2 GPC1 GPM6A GRB2 GRN HARS1 HCK HLA-G HSPB1 HSPD1 HTRA1 IGF2R IGFBP2 IGFBP3 IGSF8 IQUB ITGA2 ITGA3 ITGA6 ITGB1 ITGB5 JAM2 JUP KHDRBS1 LAMA1 LAMA5 LAMB1 LAMC1 LCK LDLR LGALS1 LMNB2 LRP1 LRPAP1 LTF LYN MAK MATN2 MCM7 MDK MELTF MME MMP28 MRC2 MYO5B NCAM1 NDRG1 NES NGFR NME1 NME2 NOTCH1 NPM1 NRP1 NT5E NUCB2 PACSIN2 PARK7 PDE4DIP PEBP1 PFN1 PLAT PLAU PLAUR PLXNB2 PPIA PRNP PROCR PTP4A2 PTPN14 PTPRF PVR RAC2 RALA RTN4 S100A10 S100A11 S100A7 S100B SCG2 SDC1 SDC2 SDC4 SERPINC1 SFN SFRP2 SH3KBP1 SLC2A1 SLC3A2 SLIT1 SLIT2 SPARC SPP1 SQSTM1 STMN1 TACSTD2 TAGLN2 TFPI TGM2 THY1 TIMP1 TIMP2 TNC TNFRSF12A TNFRSF6B TPT1 TRIP10 TXN VCL VPS28 WASL ZYX
